Gene lists read by software from the paper's tables and supplementary files (Rummagene). Names were converted to human gene symbols, whatever the organism studied; row order is not kept.

Genes (387): AAK1, ABCE1, ABCG4, ACOT7, ACTN2, ADAM23, ADCY2, ADD3, AFDN, AFG3L2, AGBL5, AGK, AHNAK, AKAP6, AKT3, ALKBH6, AMER3, AMPH, ANGPT1, ANKFN1, ANKH, ANKRD39, ANXA6, AP2M1, AP2S1, APOC1, AQP11, AREL1, ARMCX4, ARPP21, ATAT1, ATL1, ATP2A2, ATP2B3, ATP2C1, ATP5F1B, ATP5F1C, ATP5IF1, ATP5MC3, ATP5MJ, ATP5PD, ATP6V0A1, ATP6V0B, ATP6V0D1, ATP6V1A, ATP6V1D, ATP6V1E1, ATP6V1G2, ATP8A2, ATR, B3GNT5, BBS7, BCL2, BCL2L11, BEX4, BMP2K, BNIP1, BTBD10, C1QTNF4, C6orf136, CA10, CACNA1D, CACNG2, CADPS, CALY, CAMTA1, CAPN2, CARD8, CD44, CD99L2, CDC14A, CDC42, CDK2AP1, CEP41, CHP1, CISD1, CLTA, CNPY2, CNTNAP2, COPS3, COPS7A, COPS8, COQ6, COX4I1, CPEB3, CPT1C, CRTAP, CSNK2A1, CYP4X1, DCTN1, DDX1, DFFA, DIAPH3, DLAT, DNAJC18, DNAJC30, DNAJC6, DNM1L, DPH2, DPYSL3, DTNA, DYNC1I1, DYNC1LI1, EEIG2, EHD3, EID2B, ELOVL4, EMC9, ENO2, EPHB2, ERBIN, ERC2, EXOC6, FAHD1, FAM107A, FAM111A, FAM174A, FAM174B, FAM216A, FASTKD2, FBXL2, FBXO11, FBXO9, FGF12, FGF9, FH, FIBP, FLI1, FRMPD4, FRS3, GABARAPL1, GABBR1, GABBR2, GABRD, GAD1, GALNT14, GAP43, GARNL3, GGT7, GLIS3, GLMN, GLS, GLS2, GLT1D1, GNA13, GNAS, GNG12, GNG3, GNRH1, GOT1, GPI, GPR158, GPS1, GRAMD2B, GREM2, GSKIP, GYPC, HAGH, HCCS, HECTD4, HENMT1, HIGD1A, HINT1, HIPK1, HMBOX1, HOMER1, HPRT1, HSPA12A, IARS1, IGF1, IL17D, INA, INPP5F, ITFG1, ITPKB, ITPRID2, ITSN1, KCNC1, KCNQ3, KIAA1586, KIF3A, KLC1, KRT222, LGALSL, LIFR, LILRA4, LPP, LRP11, LRPPRC, LRRTM2, LSM11, LSM14A, LTBP1, MAD2L1BP, MAGEL2, MAGI1, MAP1LC3A, MAP4, MAP7D2, MAPK9, MARK1, MCF2, MCHR1, MCTS1, MDGA2, MDH1, MDH2, MEST, MICU1, MLLT11, MOAP1, MOB1A, MPC2, MPHOSPH8, MPP2, MRAP2, MRPL55, MRPS25, MRPS35, MSR1, MTMR11, MTMR9, MTUS2, MTX2, NAP1L1, NAP1L3, NAP1L5, NAPA, NAPB, NCALD, NDRG3, NDUFA9, NDUFAB1, NDUFV2, NEFL, NETO1, NFIA, NRG1, NRXN3, NSG1, NSMAF, NTPCR, NUP93, NXPH1, OCIAD1, OLFM3, OPA1, P4HTM, PAGR1, PALLD, PAM16, PANK1, PAX6, PCLO, PEG3, PGAP1, PGAP4, PHEX, PHF20L1, PIK3CG, PIN1, PKIB, PLAAT1, PLEKHB2, PLEKHF2, PLSCR4, PNMA8A, PNMA8B, POLR3A, PPIA, PPM1H, PPME1, PPP2CA, PPP2R5B, PREP, PRICKLE1, PRKCZ, PRKD3, PRMT8, PSMA4, PSMB7, PTS, RAB3C, RABGAP1L, RAD1, RAP1GDS1, RASAL1, RASGRF2, RDX, REEP1, RGS17, RHOBTB3, RIMS1, RIPK2, RIT2, RNF175, RNF41, RNFT2, RNMT, RPH3A, RPP40, RUFY2, RUFY3, RXRA, SAMD12, SCAMP1, SCG5, SDHAF4, SELENOI, SEPTIN8, SERPINI2, SEZ6L2, SH3GL2, SLC12A5, SLC1A3, SLC1A6, SLC25A11, SLC25A12, SLC25A4, SLC25A44, SLC27A4, SLC2A13, SLC32A1, SLC35G1, SLC45A1, SLC6A17, SMARCA4, SMIM43, SNAP91, SNAPC3, SNCB, SORBS1, SPRYD7, SRCIN1, SRGAP1, SSPN, SST, STMN2, STON2, STOX2, SV2A, SV2B, SWAP70, SYF2, SYN2, SYNCRIP, SYNPO2, SYT1, SYT13, SYT4, TAFA2, TBC1D7, TDRKH, TEAD1, TERF2IP, TGFBR3, THY1, TIMM50, TMEFF2, TMEM14A, TMEM25, TNFRSF11B, TOMM70, TRAK1, TRIM22, TRIM3, TRIM38, TRPS1, TRUB1, TSPAN13, TUBA1B, TUBA4A, TUBB2A, TUBG1, UBASH3B, UBE2S, UCHL1, VCAN, VDAC3, WBP11, WWTR1, XTBD1, YAP1, ZFP36L1, ZHX1, ZNF385B, ZNF385D
Column: mmc2.docx-0-Gene_Symbol; mmc2.docx-0-Gene_Symbol_1; mmc1.docx-0-Gene_Symbol
Caption: the driver analysis of the cohort of cognitively normal controls is available in the **Supplemental Table 2**  Cognitively Normal Hippocampus Driver Analysis

Genes (386): AAK1, ABCE1, ABCG4, ACOT7, ACTN2, ADAM23, ADCY2, ADD3, AFDN, AFG3L2, AGBL5, AGK, AHNAK, AKAP6, AKT3, ALKBH6, AMER3, AMPH, ANGPT1, ANKFN1, ANKH, ANKRD39, ANXA6, AP2M1, AP2S1, APOC1, AQP11, AREL1, ARMCX4, ARPP21, ATAT1, ATL1, ATP2A2, ATP2B3, ATP2C1, ATP5F1B, ATP5F1C, ATP5IF1, ATP5MC3, ATP5MJ, ATP5PD, ATP6V0A1, ATP6V0B, ATP6V0D1, ATP6V1A, ATP6V1D, ATP6V1E1, ATP6V1G2, ATP8A2, ATR, B3GNT5, BBS7, BCL2, BCL2L11, BEX4, BMP2K, BNIP1, BTBD10, C1QTNF4, C6orf136, CA10, CACNA1D, CACNG2, CADPS, CALY, CAMTA1, CAPN2, CARD8, CD44, CD99L2, CDC14A, CDC42, CDK2AP1, CEP41, CHP1, CISD1, CLTA, CNPY2, CNTNAP2, COPS3, COPS7A, COPS8, COQ6, COX4I1, CPEB3, CPT1C, CRTAP, CSNK2A1, CYP4X1, DCTN1, DDX1, DFFA, DIAPH3, DLAT, DNAJC18, DNAJC30, DNAJC6, DNM1L, DPH2, DPYSL3, DTNA, DYNC1I1, DYNC1LI1, EEIG2, EHD3, EID2B, ELOVL4, EMC9, ENO2, EPHB2, ERBIN, ERC2, EXOC6, FAHD1, FAM107A, FAM111A, FAM174A, FAM174B, FAM216A, FASTKD2, FBXL2, FBXO11, FBXO9, FGF12, FGF9, FH, FIBP, FLI1, FRMPD4, FRS3, GABARAPL1, GABBR1, GABBR2, GABRD, GAD1, GALNT14, GAP43, GARNL3, GGT7, GLIS3, GLMN, GLS, GLS2, GLT1D1, GNA13, GNAS, GNG12, GNG3, GNRH1, GOT1, GPI, GPR158, GPS1, GRAMD2B, GREM2, GSKIP, GYPC, HAGH, HCCS, HECTD4, HENMT1, HIGD1A, HINT1, HIPK1, HMBOX1, HOMER1, HPRT1, HSPA12A, IARS1, IGF1, IL17D, INA, INPP5F, ITFG1, ITPKB, ITPRID2, ITSN1, KCNC1, KCNQ3, KIAA1586, KIF3A, KLC1, KRT222, LGALSL, LIFR, LILRA4, LPP, LRP11, LRPPRC, LRRTM2, LSM11, LSM14A, LTBP1, MAD2L1BP, MAGEL2, MAGI1, MAP1LC3A, MAP4, MAP7D2, MAPK9, MARK1, MCF2, MCHR1, MCTS1, MDGA2, MDH1, MDH2, MEST, MICU1, MLLT11, MOAP1, MOB1A, MPC2, MPHOSPH8, MPP2, MRAP2, MRPL55, MRPS25, MRPS35, MSR1, MTMR11, MTMR9, MTUS2, MTX2, NAP1L1, NAP1L3, NAP1L5, NAPA, NAPB, NCALD, NDRG3, NDUFA9, NDUFAB1, NDUFV2, NEFL, NETO1, NFIA, NRG1, NRXN3, NSG1, NSMAF, NTPCR, NUP93, NXPH1, OCIAD1, OLFM3, OPA1, P4HTM, PAGR1, PALLD, PAM16, PANK1, PAX6, PCLO, PEG3, PGAP1, PGAP4, PHEX, PHF20L1, PIK3CG, PIN1, PKIB, PLAAT1, PLEKHB2, PLEKHF2, PLSCR4, PNMA8A, PNMA8B, POLR3A, PPIA, PPM1H, PPME1, PPP2CA, PPP2R5B, PREP, PRICKLE1, PRKCZ, PRKD3, PRMT8, PSMA4, PSMB7, PTS, RAB3C, RABGAP1L, RAD1, RAP1GDS1, RASAL1, RASGRF2, RDX, REEP1, RGS17, RHOBTB3, RIMS1, RIPK2, RIT2, RNF175, RNF41, RNFT2, RNMT, RPH3A, RPP40, RUFY2, RUFY3, RXRA, SAMD12, SCAMP1, SCG5, SDHAF4, SELENOI, SERPINI2, SEZ6L2, SH3GL2, SLC12A5, SLC1A3, SLC1A6, SLC25A11, SLC25A12, SLC25A4, SLC25A44, SLC27A4, SLC2A13, SLC32A1, SLC35G1, SLC45A1, SLC6A17, SMARCA4, SMIM43, SNAP91, SNAPC3, SNCB, SORBS1, SPRYD7, SRCIN1, SRGAP1, SSPN, SST, STMN2, STON2, STOX2, SV2A, SV2B, SWAP70, SYF2, SYN2, SYNCRIP, SYNPO2, SYT1, SYT13, SYT4, TAFA2, TBC1D7, TDRKH, TEAD1, TERF2IP, TGFBR3, THY1, TIMM50, TMEFF2, TMEM14A, TMEM25, TNFRSF11B, TOMM70, TRAK1, TRIM22, TRIM3, TRIM38, TRPS1, TRUB1, TSPAN13, TUBA1B, TUBA4A, TUBB2A, TUBG1, UBASH3B, UBE2S, UCHL1, VCAN, VDAC3, WBP11, WWTR1, XTBD1, YAP1, ZFP36L1, ZHX1, ZNF385B, ZNF385D
Column: mmc1.docx-0-Gene_Symbol_1
Caption: Alzheimer's Hippocampus Driver Analysis

Paper: PMC6026215
